Paper: PMC5729436
Source: Rummagene, which extracts columns of genes from supplementary tables. Genes are given as human symbols even where the study used another organism, and not in the table's order.

Column: bjc2017336x3.docx-0-Gene
Caption: Click here for additional data file
Genes (6): IL10RA, CD274, IL10, HIF1A, STAT3, HPRT1
